Paper: PMC7526553
Gene lists read by software from the paper's tables and supplementary files (Rummagene). Names were converted to human gene symbols, whatever the organism studied; row order is not kept.

Column: jciinsight-5-137427-s045.xlsx-S_Table_5_Protein_candidates-Supplementary_table_5_Protein_candidates_for_TB_biomarkers
Caption: Supplemental Tables 1-7
Genes (45): AFM, APOA2, APOA4, APOC3, AZGP1, C9, CA6, CC2D2B, CDH13, CFHR5, CFP, COL15A1, CRP, CST6, CUTA, DLG4, FCGR3A, FCN2, FETUB, GC, HP, HPX, IGFBP2, KNG1, LBP, LRG1, MEP1A, NENF, ORM1, PON3, PSMB8, RBP4, S100A8, S100A9, SAA1, SAA2, SELL, SERPINA3, SFTPB, SPP2, ST6GAL1, SUPT6H, THBS4, TIMP2, YIPF3
